Paper: PMC10829358
Gene lists read by software from the paper's tables and supplementary files (Rummagene). Names were converted to human gene symbols, whatever the organism studied; row order is not kept.

Column: 13023_2024_Article_3040.nxml-Table_1-Gene
Genes (29): SOX9 LBR GPC4 KIAA1217 TRPV4 COL11A1 NOTCH2 JAG1 HSPG2 POGZ INPPL1 ACVR1 SLC29A3 DDRGK1 SLC26A2 SUMF1 NADSYN1 KIAA0586 GDF11 EBP PDE4D FN1 ARSL TNFRSF11A COL2A1 NSDHL AFF4 GPC3 SLC35D1

Column: 13023_2024_Article_3040.nxml-Table_2-Gene_symbol
Genes (109): GPR50 SLC29A3 COL5A1 SCRIB GSE1 DCC TNXB VDR SHROOM3 HES7 GDF11 FLNB COL15A1 GPC3 GDF3 CCL2 RASA2 DMRT2 EBP COL6A2 MTHFR NSDHL CDH2 MYO1E POGZ COL6A1 NADSYN1 PAX3 DDRGK1 LRP5 TLE4 SUMF1 DISP2 MESP2 KMT2D DHX40 BAZ1B ROBO2 PRICKLE1 VANGL2 LFNG SLC35D1 TRPV4 ETV3L SUFU TKTL1 NKRF INPPL1 ZNF704 CELSR1 FZD6 JAG1 SORCS2 GRHL3 LBR COL2A1 NCAPD3 KIAA0586 KAT6B FUZ RNF213 ARID5A DSCAM CDKN1C FBN1 DLC1 ITGB1 PTK7 NBPF20 MT-CO2 SNTG1 ITIH2 MNX1 SLC26A2 NOTCH2 ARSL TNS3 ARHGAP36 POR MEOX1 FREM2 COL11A1 MYO18B CS PDE4D CHRNG MYH3 TNFRSF11A RGS3 IGF2 AFF4 AMOT SOX9 MYSM1 FN1 GPC4 SCD PAX1 DACT1 ACVR1 DTX1 KIAA1217 DLL3 GLI3 GDF6 GRID1 HOXB4 HSPG2 CDAN1

Column: 13023_2024_Article_3040.nxml-Table_4-Gene
Genes (9): GSE1 KAT6B RGS3 TNS3 GRID1 CDKN1C RNF213 ROBO2 COL5A1
